Paper: PMC10511812
Gene lists read by software from the paper's tables and supplementary files (Rummagene). Names were converted to human gene symbols, whatever the organism studied; row order is not kept.

Column: mmc2.xlsx-Table_S2-Unnamed_4
Genes (307): ACOT12 ADAMTS12 ADAMTS19 ADAMTS6 ADCY2 ADGRB3 ADGRL4 AFF2 AFF4 AFG1L AGTPBP1 AICDA ANKRD28 ANKRD34B ANOS1 AOPEP AP3S1 APBA2 ARB2A ARHGAP5 ARHGEF28 ARSK ASCL3 ATG10 ATG5 ATP8B1 ATP9B AUH BDP1 BEGAIN BMPER C6 CACNA2D1 CADM2 CADPS2 CAST CBLB CCDC91 CCSER1 CDC14A CDC14B CDC42SE2 CDK14 CFC1 CHRNA7 CHSY3 CKMT2 CKS2 CLCN6 CLEC16A CNTLN CNTNAP2 COBL COL5A2 COQ10B CPLANE1 CPPED1 CTSO CTSV CUX1 CXADR CYBA DAPK1 DIRAS2 DKK1 DLC1 DLGAP4 DMD DMRT1 DMRT3 DNAJC12 DOCK10 DOK6 DPH6 DZIP1 EBF2 ECPAS EDIL3 EGFLAM ELAPOR2 ELAVL2 ELL2 EML6 ENTREP2 EPS15L1 ERAP1 ERCC6 ERMP1 ETV1 EXOC6 EYA2 FAM135A FAM135B FAM184B FAM81B FANCC FAR2 FAT4 FBN2 FBP2 FECH FOXN3 GADD45G GALNTL6 GAS7 GHR GLDC GLI3 GLIS3 GLT1D1 GPHRA GRK2 GXYLT1 HABP4 HDHD2 HEATR5A HINT2 HMBOX1 HOMER1 HSD17B3 HSP90B1 IER3IP1 IGSF1 IGSF6 IL17C IL1RAPL1 IL7R INHBA INTS9 IRX2 ITGB3BP JAKMIP2 KANK1 KAT6B KATNAL2 KCNC1 KCNH8 KDM2A KDM4C KIAA0825 KIF26B LIG1 LINGO2 LLGL2 LPAR1 LRFN2 LRPPRC LRRC2 LYRM7 M1AP MACF1 MAD1L1 MANSC4 MAP1B MARCHF8 MB21D2 MCTP1 MED23 MEIS2 MEP1B METTL9 MIGA1 MIMS1 MINAR2 MITF MPDZ MRM2 MRPS27 MRPS35 MTHFR MUSK NADK2 NAP1L4 NARS1 NCAPG NCBP1 NELL1 NEURL1B NFIL3 NIP7 NKAIN2 NKAIN3 NLN NMNAT3 NONO NOVA1 NPAS3 NPR3 NT5DC1 NUBPL NUDT1 NXNL2 PAG1 PALM2AKAP2 PCDH17 PCDH7 PDE3A PDE4D PDF PDZD2 PDZK1 PEPD PEX2 PGM5 PHACTR1 PHF20 PIAS2 PLCXD3 PLIN2 PPIP5K2 PREX1 PRLR PRMT3 PRUNE2 PRXL2C PSTPIP2 PTCH1 PTGR1 PTPRD PTPRO PTPRS RALGPS1 RANBP3L RASSF3 RASSF9 RB1CC1 RBFOX1 RBP1 RFX3 RIMOC1 RLN3 RNF144A RNF216 ROR2 RORA RPS7 RSU1 S1PR2 SACK1B SATB2 SECISBP2 SEMA3E SEMA4D SGCD SGTA SH3PXD2A SHC3 SIRT1 SKIC3 SKOR2 SKP2 SLC16A10 SLC17A6 SLC24A2 SLC27A6 SLC2A14 SLC9A7 SLCO3A1 SMYD3 SNTB2 SNTG2 SNX8 SPNS2 SPTLC1 SSBP2 SUGCT SUPT3H SYK TAFA5 TARS1 TBC1D5 TDO2 TDRD7 TECRL TENM2 TENM3 THOP1 THSD4 TJP1 TLN2 TMED6 TMEM174 TMEM9B TMOD1 TNPO1 TOX TPO TPPP2 TRPC4AP TRPC6 TUSC3 TUT7 TXN UGCG UGT1A1 UHRF2 UXS1 WDR70 XYLT1 ZC3H18 ZCCHC9 ZFAND4 ZHX1 ZMIZ1 ZNF367 ZNF438 ZNF704

Column: mmc2.xlsx-Table_S3-Unnamed_4
Genes (413): AAK1 ABCB1 ACP3 ACTA2 ADAM22 ADAM9 ADAMTS19 ADAMTSL1 ADCY6 ADGRA1 ADGRB3 ADGRL4 ADORA1 AFF2 AGFG1 AGTPBP1 AKAP17A AKAP6 ALX1 AMOTL2 ANKFN1 ANO3 ANTXR2 AOC1 AP3B1 API5 APP ARB2A ARHGAP5 ARHGEF7 ARID1B ARMH3 ASB15 BACE1 BARD1 BCAT1 BCOR BEGAIN BEND5 BNC2 BRAT1 BRI3 BRINP3 BROX BRSK1 BTBD9 BTC BZW2 C1QTNF4 C6 C7 CA8 CABLES2 CABP1 CACHD1 CACNB3 CALN1 CAMK4 CAMKMT CAPSL CASQ2 CAST CC2D1A CCN4 CD4 CD5 CDC23 CDC42SE2 CDCA7L CDH17 CDH18 CERS3 CHLSN CHMP1B CHRM3 CHST10 CHSY3 CLCA2 CLDN16 CNGA3 CNTLN COL6A1 COL6A2 COPS5 COPZ1 CPLANE1 CREB3 CTNNAL1 CYB5R4 DCAF15 DDX23 DDX5 DGKE DIMT1 DKK1 DMD DMRT1 DMRT3 DNAH8 DNAJC6 DOCK7 DPF1 DPYD DSCAM EBF1 EBF2 ECHDC1 ECI2 EDN2 EFEMP1 EFR3A EIF3H EIF4B ELAVL2 ELF1 ELL2 ENOX2 ENPEP ENTPD1 EPN2 ERBIN ESCO2 ESM1 EXOC6B EYA1 FAM180B FAM81B FBXL17 FBXL8 FBXO25 FBXO3 FGF11 FGGY FMNL3 FRMD3 FTCD FYN GABRG3 GALNT18 GALNT3 GALNTL6 GART GATAD2B GFRA2 GGA1 GLIS3 GLMN GMNC GNB1L GPATCH1 GPC1 GPD1L GRID2 GRM7 GSR GTF2E1 GYS2 HINT2 HS3ST5 HSD17B4 ICA1 IFIT5 IFT22 IGFBP3 IGSF5 IKZF5 IL11 IL1RAPL1 IL6ST ILF3 IPO11 ITGA6 JADE3 JAKMIP2 KBTBD4 KCNG2 KCNG3 KCNH2 KCNIP4 KCNT2 KIAA0825 KIAA1328 KIF26B KIF2A KLHL22 KRT18 LAMA4 LATS1 LBH LCORL LDLRAD4 LGALS2 LMBRD2 LMNA LPAR1 LPAR4 LRIG3 LRRC4C LYRM7 MAD1L1 MAGI2 MALRD1 MANBA MANSC4 MAP1LC3C MAP3K5 MAP4K3 MAPKAPK3 MAST1 MAST4 MBNL2 MDGA1 MFAP5 MGAT4C MIB1 MILR1 MLLT3 MON2 MPDZ MPP7 MRPS35 MSL3 MTM1 MTPN MTTP MUSK MYBPHL MYO9A NADK2 NALCN NCAPG NEK10 NELL1 NKAIN2 NKAIN3 NLGN2 NLGN4Y NLN NME6 NME7 NOL4 NRG2 NRIP1 NRK NRXN1 NRXN3 NSMAF NUAK1 NUBPL NUP155 NUP43 ODF2L OPA3 OPRM1 OR51M1 OR52R1 OSBPL5 OSTN OXCT1 PACRG PAPPA2 PARD3 PARP1 PBK PCMT1 PCNX2 PCSK5 PDE1C PDE4D PDGFC PDZD2 PECAM1 PEF1 PELO PFDN6 PIBF1 PIK3CD PKIG PLCXD3 PLEKHA5 POLG2 POMGNT2 PPARGC1A PPIP5K2 PPOX PPP1R10 PPP2CB PPP2R2C PRDM1 PRKAA1 PRMT3 PRR16 PRSS56 PTGER4 PTPRD PTPRN2 PTPRO PTPRS RAB3GAP2 RABEP1 RABL2A RALGAPA1 RANBP3L RAPGEF2 RASA3 RASEF RASSF9 RBMS1 RBMS3 RBPJ RCAN2 RECK RERG RGS17 RGS6 RNASEH2A RNF214 RP2 RPAP2 RPL37 RPS7 RRP15 RSU1 RUNDC3B S1PR2 SAE1 SCNN1D SDCBP SEMA6A SENP6 SERGEF SGCE SH2D6 SIPA1L2 SKIC3 SKP2 SLC10A7 SLC16A12 SLC1A3 SLC22A23 SLC44A2 SLC7A10 SLCO3A1 SMARCA2 SNCAIP SORBS2 SPMIP7 SPOP SPRYD7 SPSB4 SPTBN1 SRBD1 SS18 ST18 STAC STAC3 STAU2 STX17 STXBP4 SV2C SYNE1 TAF3 TAF8 TBC1D5 TBL1X TBXAS1 TEK TFEC THADA THOC2 TINAGL1 TLN1 TLN2 TLX3 TMBIM6 TMEM9 TNFAIP8 TNS3 TPK1 TRADD TRAK1 TRIM13 TRIQK TTBK2 TTC17 TTC21B TTC33 UBAP2 UBE2E2 UBE2J2 UBE3C UBE4B UCHL3 UHRF2 UNC13B USP21 UTRN UTS2B VEZT VPS13A VPS37C VWA8 WWOX XPNPEP1 XRCC4 XYLT1 YAE1 ZBED1 ZC3H13 ZC4H2 ZNF385A ZNF638 ZNF804B

Column: mmc2.xlsx-Table_S4-Unnamed_4
Genes (307): ABHD10 ACAA2 ACOT12 ACTA2 ADAM22 ADAMTS12 ADAMTS18 ADAMTS19 ADCY6 ADGRD1 AFF4 AK6 ALLC ALOX5 ANGPTL2 ANKRD55 ANO5 ANTXRL AOPEP ARHGAP29 ARHGEF17 ARL15 ARSK ASAP1 ATP6V0A1 ATP8B1 ATP9B ATXN10 AUH BBS9 BDNF BRD10 BTAF1 BTBD2 BTBD9 CACNA2D1 CACNB3 CADM2 CALCRL CAMKMT CAT CAVIN1 CC2D1A CCDC102B CCDC171 CCKAR CCNB1 CCSER1 CDC45 CDH18 CDH9 CDK14 CFC1 CHL1 CHSY3 CKS2 COLEC12 COQ7 CPN1 CTNNA3 CTSV CYYR1 DAPK1 DCAF15 DCLK1 DGKQ DIRAS2 DLGAP4 DMD DMRT3 DMXL1 DNAH8 DNAJC6 DNER DNMBP DOCK10 DPH6 DSCAM DST DYM DYNC2I1 EDAR EGFLAM EML1 FANCA FANCC FAR2 FBP1 FBP2 FBXL17 FBXO9 FECH FGF10 FGF13 FGF23 FIBIN FILIP1 FOCAD FRMD3 FRMPD4 FYN G2E3 GADD45G GALNT1 GAS2 GLIS3 GPATCH2 GRIK2 HABP4 HAUS6 HBZ HEY1 HIPK3 HOMER1 HOOK2 HS3ST5 HSD17B3 HSDL2 ICA1 IDNK IFT56 IFT74 ILF3 INPP4B IRX2 JAK2 KATNA1 KCNMA1 KCNV2 KDM4C KLF12 KRT12 KRT40 LAMA3 LATS1 LEAP2 LGR4 LIG1 LLGL2 LMNB1 LMX1B LONRF1 LPAR1 LRFN2 LRP1B LRP2 LRRC2 LRRC4C LYSMD2 MACF1 MAP1B MAP2 MARCHF3 MAST1 MCCC2 MDGA2 MICAL3 MICU2 MINDY2 MITF MKNK2 MLLT3 MPLKIP MTM1 MTNR1B MUSK MVB12B MYO1E NAGLU NALF1 NARS1 NCAPG NDUFS5 NEK5 NELL1 NPAS3 NRF1 NRIP1 NUBPL NUP155 NUP43 NXNL2 OXCT1 PAICS PALM2AKAP2 PAPSS1 PARD3B PCDH17 PCDH7 PCMT1 PDE3A PDE4D PDGFRA PDP1 PDZRN3 PEMT PFN2 PHEX PHLDB1 PIWIL1 PKIA PLCE1 PLCXD3 PLIN2 PLXDC2 PLXNA1 PPAT PPM1L PPP4R3A PRTG PRXL2C PSMD14 PSME4 PTCH1 PTPRB PTPRD PTPRS PUM3 RAD17 RALGPS1 RBPJ RCL1 REPS1 RFX3 RIMBP2 RIMOC1 RNASEH2A RND2 RNF111 RNF13 ROBO1 ROBO2 ROR2 RORA RTKN2 RUNX2 S1PR3 SCFD1 SECISBP2 SEMA4D SEPTIN5 SERINC5 SFT2D1 SHC3 SHLD3 SIRT1 SKIC3 SLA SLC12A7 SLC17A6 SLC1A1 SLC24A2 SLC44A2 SLC5A12 SLC6A11 SLIT3 SMARCA2 SMYD3 SNX5 SPSB4 SSBP2 STX2 SUGCT SUPT3H SUSD1 SYK SYNE1 SYNE2 SYNE3 SYNJ2 TAFA5 TAGLN3 TBC1D12 TCF12 TEK TLL2 TMC7 TMEM132C TNC TNPO1 TRABD2A TRAPPC13 TRIP12 TSNARE1 TSPAN4 TULP4 TUSC3 TWIST2 UBQLN1 UBR1 UNC80 USP7 VLDLR VSTM4 WASHC2C WNK2 XYLT1 YIPF7 ZBTB34 ZBTB43 ZBTB7C ZMIZ1 ZNF276 ZNF367 ZNF423 ZNF704 ZNF804B

Column: mmc2.xlsx-Table_S8-Unnamed_5
Genes (8): CADM2 CBLB IL1RAPL1 NCAPG NELL1 NUBPL PCDH17 XYLT1

Column: mmc3.xlsx-Table_S12-Unnamed_4
Genes (373): ABRACL ACTA2 ADAMTS18 ADCYAP1R1 ADGRB3 ADGRG7 ADGRL3 ADGRL4 ADNP2 ADORA1 ADRB2 AICDA AK2 ALDH18A1 ANK1 ANKRD2 ANKZF1 ANO3 ANOS1 ANTXRL APBB1 ARHGEF12 ARMC8 ASPSCR1 ASZ1 ATF6 ATL2 ATP13A1 ATXN2 AZIN2 BBX BCAP31 BDNF BEGAIN BID BTAF1 C3 C5 CACNA1B CACNA1G CACNA1S CADM2 CAPZA1 CASP3 CBLB CCDC102B CCDC50 CCKBR CCNJ CD164L2 CD247 CDK20 CELA2A CELF5 CEP44 CHAF1B CHCHD5 CHRM4 CMPK2 CMSS1 CNDP1 CNDP2 CNTNAP2 CNTRL CPNE8 CRLF1 CRTAP CUX2 CWF19L2 CYTH3 DCP1B DDR2 DENND2B DENND2D DGKZ DLC1 DMD DNAH5 DNAJB2 DNPEP DPCD DPP4 DSN1 EDNRB EGR2 ELL ENPP3 ENTPD3 ENTREP2 ETNK2 F9 FAM110C FAM184B FANCF FAP FAS FBXO32 FBXO8 FGFR1OP2 FHIP1B FIBIN FIG4 FKBP2 FKBP8 FMR1 FRMPD4 GALNTL6 GATAD2B GCG GGA3 GHDC GLB1 GLB1L GLI3 GLRA1 GMEB1 GMEB2 GOLT1A GPAT4 GRIK4 GRM5 GUCY1A1 HARS1 HECA HECTD2 HEYL HIBADH HIF1AN HNRNPLL HOGA1 HPCAL1 HPCAL4 HS3ST3A1 HSD11B1L HSD17B7 HUNK ID3 IFITM5 IL1RAPL1 INTS13 INTS3 IRF2 IRX2 JARID2 JPT1 KALRN KAT6B KCNH7 KCNMA1 KCNQ1 KIF21B KLHL32 KXD1 LAP3 LCORL LDLRAP1 LEUTX LONP2 LONRF1 LRATD1 LRRC40 LRRC7 MAB21L1 MACF1 MACO1 MAD1L1 MAGI1 MAMLD1 MAP2 MAP3K6 MARCHF8 MCF2 MDGA2 MDK MED21 MED28 MICAL3 MICOS13 MIPOL1 MMS19 MNS1 MORC4 MORN3 MORN4 MOV10 MOXD1 MRI1 MRM2 MSX1 MTM1 MTR MTTP MVB12A MYADML2 MYBPHL MYO7A NAALADL2 NAV2 NAV3 NBEA NCAPG NCOA6 NCOR2 NDNF NDST4 NDUFAF4 NDUFB8 NDUFS5 NEBL NELL1 NELL2 NFKBIA NHLRC2 NKX6-3 NME7 NOTUM NOX3 NOX4 NPPA NPPC NRIP1 NT5C1A NUBPL NUCKS1 NUDT1 NUP85 NYAP2 OLFML2B ORAI1 OSTN PABPC4 PAG1 PARD3 PAX3 PBX4 PCDH17 PCMTD1 PCYT1B PDCD10 PDE9A PDZRN3 PEPD PEX2 PGGHG PHETA1 PHF20 PLEKHA6 PLPP3 PLXNA1 PLXNA4 PNPLA2 POLA1 POLL PPM1J PPP1R12A PPP1R14B PPP6R2 PRDM1 PRKD1 PRMT3 PSMD13 PTPRK PTPRN RAB29 RAB31 RARB RBFA REN REPS1 RHCE RHOC RHOF RIMS2 RMI2 RNF111 RNF144A RNPC3 RORA RPGRIP1L RPL14 RPLP2 RSAD2 SBF1 SEC31B SEC63 SERPINI1 SFR1 SGCZ SH2B3 SH3YL1 SIAH1 SLC15A5 SLC16A10 SLC17A6 SLC25A21 SLC25A22 SLC27A3 SLC2A12 SLC34A2 SLC45A3 SLC5A12 SLTM SMC4 SMPD1 SNTG1 SNTG2 SNX8 SORCS2 SORCS3 SORL1 SOX13 SPOCK3 SRSF11 STAMBPL1 STAT3 STAT5A STMN3 SUMO2 SUPT3H SUV39H1 SYN3 SYTL1 TAF4 TAFA3 TAFA5 TAFAZZIN TBPL1 TCIM TCTN3 TECRL TENM2 TEX9 TJP1 TLL1 TLN2 TM7SF3 TMEM117 TMEM120B TMEM222 TMEM45A TMEM59L TMPPE TNIP3 TP53INP2 TRAPPC5 TRIM2 TRIM3 TRIM59 TRMT10A TRPM5 TSC22D1 TSNARE1 UBA52 UBTD1 UNC5D UNC80 USP12 UTS2B WAPL WASHC2C WDR13 WDR25 WDTC1 XYLT1 YJU2B YTHDF2 ZC3H3 ZEB2 ZFAND4 ZFP36L1 ZFYVE27 ZMAT2 ZNF703

Column: mmc3.xlsx-Table_S13-Unnamed_4
Genes (318): ACBD3 ADAM22 ADAMTS18 ADGRA1 ADGRA2 ADGRB3 ADRB2 AFF3 AGAP1 AK7 ANK1 ANO3 ANO5 ANTXR1 ANTXRL AP2B1 APBB1 ARHGDIB ASIP ASXL3 ATG2B ATOSA ATP13A1 ATP13A2 ATP2B4 ATP6V1A ATP6V1B2 ATXN2 B4GALT5 BACH2 BAZ2B BBS9 BPNT1 BRF2 BSG CACHD1 CACNA1B CADM2 CAPZA1 CASKIN2 CAT CBLB CBLN3 CCKBR CCSER1 CDC34 CELF5 CEP57 CHCHD3 CHCHD5 CHRM3 CHRM4 CIBAR1 CLPS CMPK2 CNTN4 CNTN5 COG6 COL17A1 COL6A1 COLEC12 CPA6 CSMD1 CUX2 DAAM2 DAO DGKH DGKZ DLC1 DRGX DSCAM DSN1 DUSP12 DYNC2I1 EBF1 EBF2 EED EFCAB7 EIF3H ELF5 EML5 ENOPH1 EOGT EPGN EPRS1 ERC2 EREG ERP27 ESYT2 EXO1 EXOC8 FAM76B FHIP1B FOXJ2 FRMPD4 FRY FRYL FSTL5 GABRA2 GABRA4 GALNTL6 GAS2 GBF1 GGACT GLCE GLI3 GLRA3 GNPDA2 GPAT4 GPC3 GPX7 GRB2 GRM7 GSG1L GSKIP GUF1 HAAO HBA1 HBZ HCN2 HESX1 HEYL HIKESHI HPCAL1 HPCAL4 HSD11B1L HSF2 IFT43 IL17RD IL1RAPL1 ILF3 INPP4A IRX2 ITGB1BP2 KCND2 KCNT2 KIF13A KIF18A KIF23 KIF4B LARGE1 LATS1 LHFPL5 LRATD1 LRP1B LZTS1 MAK16 MAP1LC3C MAP2 MAP3K7 MARCHF8 MARF1 MDK MEGF9 MEIS2 MICOS13 MITF MOV10 MOV10L1 MSI1 MSRB3 MTNR1A MTOR MTR MVB12A NALCN NDE1 NEK7 NELL1 NEO1 NETO1 NFKB1 NKX6-3 NMD3 NOL7 NPAS3 NPRL3 NR2E1 NRXN1 NT5C1A NTF3 NTM NUBPL NUP43 NWD1 ONECUT1 OPN3 PABPC4 PANX2 PAPOLB PAQR9 PAX7 PBX4 PCDH17 PCMT1 PDE6H PDGFRA PEDS1 PEX2 PGAP6 PGM1 PHETA1 PLCE1 PLEKHM2 POLR3A POLRMT PPM1J PPM1L PPP1R3A PPP6R2 PRDM5 PREX2 PRMT3 PXDN RAB11FIP1 RAB27A RAB3GAP2 RANBP9 RBM12B RBM19 RBMS1 RHOC RNF122 RNF144A RNFT1 ROBO1 RORA RPL29 RPS24 RPS6KB1 RSAD2 RSL24D1 SBF1 SBK2 SCD5 SEC63 SERINC1 SFR1 SH2B3 SHISAL2A SHOX SIRT5 SLC17A6 SLC18A1 SLC22A7 SLC24A4 SLC26A8 SLC44A2 SLC5A12 SLC9A8 SMPD1 SNTG2 SNX19 SNX3 SORBS2 SPHKAP SPRTN SRPK1 SRPRB ST6GALNAC3 SUPT3H SVOP SYNE2 SYNJ2 TAF9 TAFA2 TAFA3 TBC1D22A TCIM TDRD15 TENM4 TENT5C TF TJP1 TLL2 TMEM150C TMEM64 TMEM67 TMEM94 TMF1 TMTC4 TNC TNFAIP3 TNNC1 TPGS1 TRIM3 TRPC6 TSPAN9 TTBK1 TTI2 TTL TUBD1 TUT4 U2SURP UBA3 UBE2V1 UBIAD1 UNC80 UROC1 USP12 USP30 USP40 VSTM4 VSX2 VTI1A WASHC2C XPNPEP1 XRCC2 XRCC5 XYLT1 YBX3 YIPF7 ZC3H12C ZCCHC17 ZCCHC2 ZFAND4 ZNF423 ZNF488

Column: mmc3.xlsx-Table_S14-Unnamed_4
Genes (380): ACSS1 ACVR1B ACVRL1 ADAMTS4 ADCY1 ADCY6 ADGRL2 ADRA2A AFAP1L1 AGAP1 ANKRD1 ANKRD33 ANO4 ANPEP AP1M1 AP3M2 APOA1 ARHGAP18 ARHGAP21 ARHGAP39 ARHGEF17 ARHGEF9 ARSJ ARTN ATP1A1 ATP5F1B ATP6V0B ATP6V0E2 ATP8B3 ATP9A ATPAF2 AUTS2 AVPR1A B2M B4GALT3 BANP BAZ2B BBS5 BIVM BMPR2 BRINP1 BRINP3 BTG2 C8orf34 CACNA1H CACNA2D2 CACNB3 CALU CAMKMT CARMIL1 CASP3 CBLB CBX5 CC2D2A CCDC186 CCNJ CD1B CD1C CD7 CD8B2 CDCP1 CDK20 CDKN2AIP CEP15 CEP44 CHIA CHRD CHST8 CIB3 CIP2A CIRSR CLCN2 CLEC3B CNTN4 CNTN6 CNTNAP2 COL6A2 COPZ1 COX15 CPEB1 CSMD2 CTDP1 CTNND1 CTTN DDX23 DDX24 DENND5B DKK1 DLGAP1 DLGAP4 DLX1 DLX2 DNAH5 DOHH DPH2 DPH7 DPP4 DRC2 DYNC2I1 EFCAB5 EFR3A EGLN3 EIF3H ELK3 ELL ENTPD7 EPHB3 ERCC5 EXOC4 EYA2 FAM161B FAM32A FAP FASTKD1 FBLN1 FBXO33 FBXO8 FCHO1 FEZF2 FGF13 FGF18 FKBP11 FKBP2 FMOD FOXA2 FOXP1 FTCD FZR1 GADD45B GALNT10 GALNT13 GCG GGA1 GID4 GLP1R GMDS GNAS GNL2 GNRHR GOT1 GPR139 GRIK4 GRM1 GRPEL2 HAO1 HDAC4 HDDC2 HDX HMBOX1 HNRNPA1 HOXC6 HSPA12A HTR1B HYDIN IFIT5 IGF2R IGFBP1 IGSF21 IL17B IL1RAPL1 IL33R ING2 IPO13 IRF2 ISYNA1 ITGA6 ITGB6 KAT6A KATNA1 KCNG2 KCNIP4 KDF1 KIAA1549 KIZ KLF6 KLHL41 LATS1 LCORL LDLRAP1 LGALS2 LHX8 LMBR1 LRRC18 LRRC4C LRRFIP1 LSAMP LTB4R LUZP2 MACO1 MAOA MAP1S MAP2 MAS1 MCFD2 MDN1 MEAF6 MED19 MEIS1 MESP1 METAP1D MGME1 MITF MON2 MRI1 MRPL41 MRPS28 MTM1 NAALADL2 NACA NAV3 NCAPG NEGR1 NEO1 NFATC2 NFIC NKX2-3 NLGN2 NOL9 NPAS3 NPSR1 NR0B2 NR1I3 NR3C2 NRIP1 NRP1 NSMCE2 NSRP1 NUBPL NUDC NUP43 NXPH1 OCA2 ODAD2 OLA1 OPRM1 OPTC OSBPL5 PACRGL PARD3 PATL2 PCDH15 PCMT1 PCP4L1 PCYOX1L PDE9A PDGFC PDXP PGM2 PHOX2B PIGN PIK3R5 PIM3 PKD1 PLA2R1 PLEKHA5 PLEKHG5 PLOD2 PLXDC2 PLXNA4 PNLDC1 PNPLA7 POGLUT2 POGLUT3 POLR2H PPFIA2 PPOX PPP1R14B PPP2R5C PPP4R4 PRELP PRKAG2 PRKD1 PRMT3 PROM1 PROX1 PRPSAP1 PRR5L PRTFDC1 PTGDR PTGER2 PTGES3 PTHLH PTPRG PTPRK QTMAN RAB26 RAB8A RALYL RARB RASAL2 RBMS1 RBMS2 REXO1 RHCE RND1 RNF32 ROBO2 ROCK1 RP2 RPL12 RPP30 RPS17 RSPH14 RSU1 SCGN SEC24B SEPTIN5 SERPINI1 SH2D1B SHANK2 SIK3 SIPA1L1 SIPA1L2 SLC15A5 SLC16A12 SLC25A28 SLC44A5 SLC5A1 SLC67A1 SLC9A7 SLCO1C1 SMC1B SMYD3 SNIP1 SNTG2 SNX5 SORCS1 SOX17 SOX6 SP9 SPHK1 SPNS3 SSBP4 ST18 ST3GAL3 STXBP6 SYNE1 SYNE2 SYTL5 TAMALIN TANC1 TBC1D1 TBXT TDRD3 TECRL TFB2M THPO TLN2 TMED3 TMEM178B TMLHE TMTC2 TMX4 TNFRSF25 TOM1L2 TOMM40L TPK1 TPM4 TRIM2 TTBK1 TXNDC16 UBE2O UNC5D USP21 USP25 VPS8 WDSUB1 WIF1 WNT1 WWOX XKR4 XRCC2 XYLT1 YJU2B ZBTB48 ZC3H12A ZDHHC5 ZNF385A ZNF410 ZNF804B
